Gene lists read by software from the paper's tables and supplementary files (Rummagene). Names were converted to human gene symbols, whatever the organism studied; row order is not kept.

Genes (1812): GPHN, WASF2, CACYBP, TTC4, GNA13, KDSR, CORO1A, PPM1G, XRN2, AKAP8, TMEM222, NCAPD3, SHMT1, PRRC2C, SLC12A9, ZC3H14, SLC29A1, PEAK1, PRRC2A, BABAM2, TMEM209, PRR12, CCDC102A, DGKB, SGPL1, NUDCD2, MTOR, RNMT, DNTT, PDLIM1, RPS6KA3, WDR3, LDHA, CDC27, WDR75, EIF3B, PFN2, ST13, EXOSC7, MED23, RAB43, ARL1, ATP13A1, RBM10, CC2D1B, XRCC5, TBC1D22B, EIPR1, ERGIC1, EIF3J, AKAP10, CD2AP, MAPT, CDK1, ORAI1, CASP8, LYPLAL1, TXNRD1, TOLLIP, TTK, ALOX12B, RBM28, PARP10, BRCA1, SIPA1L1, DHCR24, EIF3E, TMED3, ABCC1, CCDC138, TAGLN2, NEMF, USP19, APOBR, SF3A3, LUZP1, NAP1L4, RAB18, ACTL6A, TIGAR, ERCC6L, SNX17, LNPK, ENAH, ARPC3, EIF3I, DENND6A, SLC30A6, MAP4, FUBP3, LZTS1, NPM3, EIF3H, YLPM1, CLIC4, HDAC1, SPAG9, IPO4, WASF1, CEP85, SIT1, PCBP2, RHBDD2, CNOT1, BMP2K, SELPLG, JAKMIP1, MTMR1, SOAT1, PTK2B, MON2, ADA, USO1, GALNT2, AMPD2, UGGT1, ACTR2, ATXN2L, SIRT2, PPA1, CCT4, SV2A, SYPL1, ROCK2, TOP2B, ANO6, RPTOR, PDLIM7, RNASEH2A, OSTC, PRPF19, AAAS, TBL2, XAB2, CHD4, SLC35E1, NISCH, SSR3, NCAPD2, STAG2, ESD, RAD21, PUM3, SLC30A1, TAF6, TBC1D2B, NAA15, SLC39A11, SYMPK, SLC19A1, GCLC, PRKAB1, CCT6A, ATIC, ACTMAP, HSPA8, MIOS, BAG6, RAB14, ARF5, PRPF3, SNRPE, RPS6KC1, NONO, ARF6, SNAP47, STK39, MGA, EIF5B, BORCS6, CMTR1, BCR, CSK, SNRPA1, IFT25, SLC2A1, G3BP1, DOK2, DDX6, PARK7, YWHAQ, VPS13A, TMEM109, TMPO, DHFR, EIF3D, RAB2A, PSMA4, CDCA3, EXOC2, TBC1D14, COPB2, ASCC3, VIM, GPATCH4, SPG21, DDX18, WWOX, TMEM87A, SMARCA5, PSMD8, CORO7, AASDHPPT, ATP13A3, ANAPC1, SNX5, GMPS, KIF5B, LMNB1, VPS16, FER, FGD3, BPNT2, NSFL1C, BRCA2, UBE3A, UBR4, PPIG, PTBP1, RCC2, PURA, RPS21, ARPC5, KIRREL1, CARS1, LRP8, GRK2, STRN3, HEATR1, RELCH, CDC45, ARHGAP15, SYNRG, USP6NL, ITGA4, PGLS, ANXA6, RRP7A, DYNC1LI1, AARS1, PTPN1, MAN1B1, SNX6, GTF2A1, AHCYL1, INPP5B, TAP1, TRIM23, TXNL1, CCDC124, RAC2, RINT1, DNMBP, XPO1, DPYSL2, RBSN, C2CD5, GSR, UTS2, CHMP4B, IGF2BP3, XPO5, IGF2BP1, FLNB, USP47, NEO1, LDHB, C11orf58, HACL2, SRA1, CDK6, CAPN1, PSMD12, PUF60, HDAC2, ZW10, BICD1, PIP4K2A, FUT8, HNRNPM, SMCR8, BTF3, CCDC43, FIP1L1, WIPI2, NOL6, BUB1, TIPRL, RAB5C, APEH, RD3, IGBP1, UFD1, CEP43, VAV3, BAG2, TCERG1, UBAC2, TARS1, POLR2M, BZW2, IPO9, CCDC117, ORC5, ATG2B, TMEM106C, TRAPPC8, PGD, UBR5, SLC7A1, AP3D1, NAT10, TMED4, CAPG, HSD17B12, ESYT2, ITM2B, GIT2, DCUN1D1, PTAR1, BYSL, RNF121, ARHGAP45, CCT5, TTC1, PRKCSH, CDS2, RALGAPB, STXBP5, PLEKHA2, CXCR4, VAMP5, PAFAH1B1, ZCCHC3, NEK9, RAB9A, CSTF3, RAB11FIP1, CCDC88C, DDX1, ARPC1B, LRRFIP1, HCFC1, PLCG1, CAPRIN1, PRRC1, SMARCB1, ASPRV1, MAP1A, MIS18A, PPP4C, DIP2B, BET1L, CORO1C, PRDX6, ACTN4, SLC6A6, TOM1, NUP205, GOLGB1, JAM3, FAF2, EIF3A, NCKAP5L, ARHGAP1, STX7, EDC3, TMSB4X, SYNJ1, RBBP7, ALG5, GIMAP7, SLC16A1, RUSF1, ADAR, NCOR1, TBC1D22A, PSAT1, RPS6KA1, RNF214, TSC1, IPO7, RPS27, VPS37A, TBC1D10A, EEF1D, CDK2, ARFGEF2, NUP42, DOCK2, NANP, NAP1L1, CCDC88A, SCYL1, CTNNBL1, RRP1B, SF3B2, PTK7, DHX36, PCBP1, DIAPH1, C2CD2L, PLCB1, GAMT, SEC22A, CKAP5, EDC4, TAF15, USP5, SEC31A, KAT7, ARHGEF18, XPNPEP1, PTPN6, NUMB, RABL3, SPCS1, RHOG, AP2A2, GRK3, SPAG1, SASH3, PPP2R5D, PPP1R18, CHMP4A, SEC16A, SUMO2, AAK1, EIF4E, NUDT1, DRG1, SENP1, RAB11FIP2, MYG1, PRPF6, DEF6, UBAP2L, KCNAB2, PKP4, PRKACA, SRP68, MRPS5, CSNK2A1, GNE, GOLGA4, BOP1, ANAPC7, HEG1, UFSP2, TKT, DHX9, TLN1, ARHGEF7, ARRB2, CTTN, MAGI1, NUMA1, PPP1R12A, CUX1, PDCD6IP, HLA-A, KDM1A, PRDX3, METTL16, MRE11, APBB1IP, DIMT1, DCP1A, LSS, DGKA, KTN1, ELMOD2, GALNT7, BNIP1, SCAMP2, ISG15, MAPKAPK3, GPRIN1, SACM1L, ARF1, NCK1, PAPSS1, NDRG3, TUBGCP4, DVL2, CARMIL2, ARFIP1, DDX46, GRIPAP1, MAD2L1, ZNF148, RPAP3, USP7, QARS1, ICAM2, STX10, NCAPG, EEF2, BCL2, JPT1, GGA3, SSRP1, TCOF1, AP3B1, ENDOD1, REPS1, VAPA, NMT1, RPGR, CHORDC1, UBA5, PALM2AKAP2, CSNK2B, LCLAT1, EMC3, CNOT2, UBAP2, SIN3A, NUDT2, SRPRA, NIFK, ELMO1, LIG3, PKN1, SF1, NBEA, MADD, RHEB, RP2, HINT1, SLC39A14, DYNC1I2, FERMT3, HPRT1, TOE1, ARFIP2, ARFGAP1, PPP1CC, RAF1, PPFIA1, STX12, GPI, NBEAL2, RNPEP, ANKRD28, MCM5, PTPRK, NEDD4, MOB3A, DLG1, XXYLT1, RAB8A, SORT1, MARK2, UBASH3A, STMN1, ILKAP, NPLOC4, THEMIS, IARS1, PRKCA, RAB3GAP1, NFKBIE, FNBP1, DBNL, FERMT2, COG1, WDR7, RGS14, ARID1A, UNC13D, CNNM3, RNH1, CCAR2, FAH, MICAL1, LRP6, AP4E1, GAK, PSD4, BRD4, BET1, MAN2A1, FDFT1, EPHX1, EIF3L, XPO7, LYAR, TTN, AHCTF1, CSRP1, SLC38A1, GAPDH, COPA, GFPT1, SNW1, FAM111A, TMEM184B, TNPO1, LYSMD2, TACC3, CMPK1, RAP2B, SMAP2, PECAM1, DKC1, CD247, MYH10, CARHSP1, RPA2, TBC1D15, GDI2, PPP1R15B, CNST, RAE1, SPTAN1, NCAPH, SORL1, FANCI, RETREG2, RUVBL1, HAT1, BIRC6, ARHGDIA, AGFG1, RUFY3, NUP50, PNPLA6, ELP1, PREP, FADS2, BRAF, G6PD, EEF1G, U2SURP, ARAF, TOP2A, VBP1, LPXN, ITCH, DHRS7, IMPDH2, UCHL5, ARHGEF2, BRIP1, GARS1, MYH14, NCKAP1L, STAT2, EIF2S3, NF2, LMAN1, PIGK, SEC61B, GAS7, USP24, SLC30A7, POLR1G, HOOK3, DOCK10, RPIA, TAPT1, TRRAP, ANKRD27, FAM171A2, ZNF598, PEX5, ORC3, HAUS6, SLC9A1, COPG1, RTN4, AP3S1, SLC1A4, CD3E, ABHD17B, MDH1, PARP16, KPNA4, TOR1AIP1, GDI1, YTHDF1, LSG1, UBE2O, RFTN1, CDCA2, C1orf52, RAI1, GSK3B, ASRGL1, CHD2, NELFE, SAR1B, UFM1, GEN1, SLC7A5, RTRAF, CLCN7, TARDBP, USP8, B3GAT3, ZYX, EIF3C, RPLP0, CWF19L1, CDC42, ACBD3, MBOAT7, RARS1, EPB41L4B, RABGAP1, SLC20A2, YIF1B, KIAA2013, EIF4B, PRDX1, LAMTOR1, WDR12, STAU2, STAT1, SRP54, PDS5B, CPSF1, ATL2, ADD3, MAPRE1, PARP1, CIP2A, PRPSAP2, AP2B1, MDC1, NCBP1, DHX29, PRAG1, ITPR2, INF2, NARS1, KIF11, RECQL, LMAN2, PGM2L1, CPD, SAFB2, RCE1, PAK4, PSMC2, CLPTM1, RDH11, SLC3A2, BUB3, RASA2, EXOC7, AP2S1, EIF4G1, MED15, SNX2, SLC1A5, USP39, GRAP2, MIF, ZFYVE9, STRAP, PLK1, PLIN3, AGPAT1, YIPF5, RAB7A, MAVS, CSNK1A1, PSMC1, MPZL1, COPZ1, SQLE, MKI67, SNAP23, AIMP2, ANXA1, USP15, DDX56, PARG, RPA3, VCPIP1, CTPS1, SSH2, ABCF3, PIK3C2B, CD2, TALDO1, URB1, DDX47, PAK2, ACSL4, STRN4, SMU1, TAF1, WARS1, FHL1, SLC35G3, UTP15, TCP1, LPCAT3, POLR2A, VPS8, RPN2, SUGT1, RPL12, CEP97, PFDN2, USP42, GRAMD4, TMED9, FXR1, MGAT2, CHMP2B, INCENP, KARS1, STRN, MAGOHB, MGAT4A, SF3A1, GOSR1, APBB2, PDAP1, MARCKSL1, NUP133, PTPN11, ECHDC1, PYGB, ZAP70, FOXK1, POLR2B, AFG2A, FLOT1, EMC8, NPEPPS, CUL3, GTF3C1, USE1, RAN, MCMBP, ABCE1, PPME1, UBIAD1, SHTN1, CNOT12, TTI1, PLEKHA5, ARFGAP2, ERO1A, USP9X, ALG11, NAE1, NR3C1, SMG9, LAMTOR3, ELOC, FKBP15, PIK3C2A, LCK, SCFD1, EIF5, UBLCP1, RAB10, PPP2R2A, VPS13D, SHC1, PRKAR2A, OSBPL11, WASHC5, EIF4A3, RNF7, VAT1, PSMC4, TBCD, AGAP2, NEK1, NBN, ADD1, ZNF281, CFAP20, GNAI2, EHBP1L1, LZIC, HACD3, UBE2J1, CHLSN, CD7, NCOA7, TWF2, SMPD4, IMPA1, STK4, SRSF11, RAB33B, NME2, ITK, SPTLC2, PSIP1, CHAF1A, JMY, ADSL, ZMPSTE24, CBL, OSCP1, PALD1, DNAJC13, PPP4R3A, LGALS9, STRIP1, PSMC3, MDN1, SFPQ, ARHGDIB, NEDD8, RBM25, CCNK, EPHX2, SPRR1A, CAPZB, EXOSC8, DNAJC9, PICALM, TBCE, NOP56, PIKFYVE, IST1, FASN, WDR44, UTP6, CHERP, PACC1, HUWE1, POLR2G, VCP, HSPA4, CNP, BUB1B, MAPRE2, DNAJC7, HBS1L, MSN, GSK3A, ESRRG, SMC6, TMOD3, PPM1A, ABHD12, CLINT1, TBC1D5, STAT3, UBE4A, TSN, CAD, KIDINS220, RUSC2, AKAP11, PREB, CSE1L, WASHC2A, IPO11, AP1G1, PFAS, HNRNPF, GOT1, NELFCD, FARSA, PDLIM5, SCAMP3, ALDH3A2, ABI1, NUP58, PI4KA, CPSF7, RASAL3, NUP93, ABCF2, DHCR7, HELZ, TFG, CYRIB, EIF4H, UTP3, VPS26A, CRNKL1, RIF1, DIS3, NAPG, ARL3, GPN1, CLUH, NUP155, TASOR2, VPS53, GTSE1, PSMD3, SRPK2, USP10, NPC1, LYPLA2, APEX1, SEPTIN9, ADRM1, ACSL3, BIN2, HSPA6, STAM, HELLS, ARHGAP35, PABPC1, DCPH1, RETREG3, HSD17B11, SPTBN1, SNX3, SMCHD1, DAGLB, NEDD1, IQGAP1, MPG, TANC2, TCF12, TECR, BOLA2, PGM2, RAP1B, CCDC47, PDE3B, GNL1, HNRNPA0, DARS1, STARD3, OXSR1, ATP11C, GART, LCP2, TNRC6C, GRWD1, FAM120A, TAB1, NT5C2, HS2ST1, DCK, SYNJ2, PSMD1, FAM114A2, CCNB1, CHTF18, CAP1, SMS, SF3B1, CYBC1, ANKLE2, DDX3X, LRRC59, WDR1, CRLF3, MEN1, BSG, SAAL1, PDCD6, SREK1, CASKIN2, MINK1, NUP62, BPNT1, SAR1A, DCAKD, ARHGAP4, CDK5, TNPO2, SEC23IP, MOV10, TMX2, NOL10, YEATS2, TTLL12, DERL2, XRCC6, CD1A, PIP4P1, IP6K1, SCD, SMG7, WDR18, KANK2, DOCK9, SRP72, ERGIC2, VARS1, PSME2, ANKHD1, ABR, ENSA, ZDHHC20, TMCO1, LSM2, DPY19L1, STOM, LIN54, CDC50A, BCAP31, NUP214, NOP2, KIF16B, YARS1, SUN1, UBA2, RRM1, CEP152, ELOA, EPRS1, IPO5, TM9SF4, KYAT3, TASOR, RCC1, XPOT, TXN, IDI1, ATP1A1, UBAP1, RSPRY1, POP4, CDK5RAP3, STIP1, PSMG1, USP16, OGFOD1, RPL10A, NUP188, YTHDC2, GLRX3, PTPN2, CSDE1, PLEKHA7, DHX16, COPB1, AFDN, PTPN22, PPFIBP1, GMIP, ETF1, VPS33B, PGAM1, SND1, EMC1, PSMD6, SEC63, HMOX2, LOC102724159, NUP107, RBM17, TMED2, M6PR, GBF1, EXOSC4, ATG3, TACC1, SYNGR2, ACTN1, ARL6IP5, THUMPD3, METTL21A, TANC1, GSPT1, TIAL1, MVB12A, CDV3, CHMP5, ABCF1, TNFRSF8, NUP35, TM9SF3, HGS, YTHDF2, AVL9, CHD1, SNRPC, PPAT, KPNB1, AKAP13, DDX21, CD81, DNAJB12, ARPC1A, EPN1, GAPVD1, TMEM165, ICAM3, HSP90AB1, HLA-G, RSL1D1, GALNT1, PCYT2, ITGB2, DENND11, ROCK1, N4BP2, DDB1, PRMT5, SEC23A, ZC3HAV1, POGZ, SEC23B, NUP153, HDLBP, CLASP2, MAP4K4, FHOD1, UBR1, AP2M1, PAICS, CLTC, TRAPPC9, TPD52, IKBKG, NFATC2, CUEDC2, ARHGAP32, ARL13B, ACAT2, PPP6R1, OSBPL8, GORASP2, GPS1, NUDT16L1, MEPCE, SIPA1L2, STX5, UBXN4, GBE1, ARPC2, SNRNP40, GCN1, ITGAL, TUBGCP2, RCSD1, ATP2A3, UACA, GOLGA3, SH3KBP1, PPP1CA, EIF4G2, PRP4K, RB1, DDX54, SYAP1, EIF2A, RNF114, ATXN10, SKA3, SQSTM1, NCAPG2, RFC1, EFTUD2, APPL1, RAB3GAP2, GTF3C4, MYBBP1A, PPP6C, SLAIN2, LASP1, ADH5, PRPF8, IRAK4, EPB41L1, OSBPL5, ARL4D, CRYBG1, SEC22B, COPS3, DPP3, MOSPD2, EXOSC10, EP400, RNASEH2B, PPIP5K2, NCEH1, CNDP2, ZFPL1, IGF2R, PNP, EIF4E2, TMEM201, TBK1, TRIP12, CC2D1A, RAB11FIP5, EIF3F, FAF1, TTF2, EPB41L2, RACK1, ZC3H15, RIC8A, LNPEP, ATP2A2, COTL1, SLK, ARHGEF6, DBN1, ANKS1A, RUBCN, IL2RG, TRIP13, EMD, KLC1, RAB11B, API5, FLOT2, PRPF40A, CIT, ITPR1, RNF34, ENOSF1, TXNDC17, RPS3, MYO1G, DRG2, SEPTIN1, ANKS6, SLC4A7, UNC45A, SRPK1, TRAM1, TYMS, EEF1B2, CUTA, RANBP2, MAN1A2, SNRPD2, HDGF, FNBP1L, CD99, LIMD1, PSMD5, MMS19, ISOC1, FMNL1, KNL1, RABL6, CPT1A, SCRIB, PHIP, TRAF3IP3, PCNA, LMBRD2, ATP6V0A2, FUBP1, LPCAT4, PRIM2, RFC4, TMED8, EXOC4, WDR20, SBF1, ZFYVE1, MTDH, ATP1B3, ARAP2, ATP5F1C, PRKDC, SLC12A2, PRKCB, HSPH1, ARHGAP25, FLII, ARPC4, WDR36, TELO2, ACOT7, CD5, ARHGAP30, SLC38A2, EPB41, TPP2, PDS5A, CYP20A1, KPNA3, TMED7-TICAM2, LEMD3, CSTF2, OSBP, CISD2, GIMAP1-GIMAP5, CBFB, SNRNP200, ITGB1, RBM14, MARF1, TMEM97, INPP4A, FDPS, MYO1B, IFI16, ITM2C, CIAPIN1, CHMP7, GNPDA1, DDX24, PSME1, SMAD2, KDM3B, USP32, MPP1, IGSF8, RUNX1, TAGLN3, TDP2, PIGU, RRP12, CLPTM1L, DDX19A, FLNA, FADS1, TNPO3, CUL2, LPP, SEPTIN2, CNOT11, RUVBL2, TEX264, GPATCH1, ATP6V0A1, RIC1, PTPA, VEZT, ARFGAP3, KPNA2, NF1, LCP1, ATP2C1, CAMSAP1, JPT2, GEMIN5, LMTK2, ZC3HAV1L, TBC1D10B, THOC2, GNAI3, NBEAL1, CCT2, GLIPR2, NUP88, ACLY, TRAPPC12, OLA1, PPP6R3, BRI3BP, ATG4B, SNAP29, KIAA1549, SRM, PSMB9, HMGCS1, PCID2, XRN1, CMAS, LRBA, PARVG, NIT2, ARHGAP39, PDXDC1, CLEC16A, VPS13C, ABHD16A, BLTP3B, ARCN1, AP1B1, PPP1R13L, NUDT5, ANKRD17, IPO8, LARS1, ADAM10, GYS1, NUDC, ERGIC3, PTPN23, CRACR2A, AAR2, CCT8, PSMD13, CLGN, ATP2B4, EMC4, PLAA, EPB41L5, GNAS, EIF3G, ERBIN, SUPT16H, DYNC1H1, AP1M1, VAPB, NECAP2, DNAJB1, RASSF5, KIF13B, EHBP1, TANK, C1orf198, NXF1, FANCD2, RRM2, STAMBP, RAB35, CDKN2AIP, HSP90AA1, GIT1, COMMD10, GGA1, SCYL3, SMARCA4, DDHD1, SEPTIN7, STK38, MYOM2, ARHGAP27, SF3B6, ERAP1, CPSF3, MARK3, KIAA0319L, AP1S1, PRKAA1, LSM14B, PA2G4, PKN2, SAFB, DOK1, TRAT1, PSME3IP1, ABHD13, NUP98, FYB1, CD82, ZNF207, LARP1, ATP11A, LPCAT1, SEC24A, NOMO2, NOC2L, YKT6, GANAB, MCM4, NOC4L, ATP11B, CYLD, YTHDF3, PSMC5, NELFB, EVL, SEC24D, MOB1A, SMARCD3, SRRM2, RABGAP1L, DEPDC1B, EIF2S1, RAC1, DCTN4, CYFIP2, SPART, STXBP3, SNX29, SRPRB, CD3D, VAV1, SORD, FHIP2A, STX18, ATP6V1H, TUSC3, SMC2, RANGAP1, PSMB5, NHERF1, EBAG9, SCPEP1, ATG2A, NDC1, GPAT4, DTX1, PCNP, TP53BP2, BPTF, RALBP1, EHD1, RAB2B, NUMBL, MYH9, SCYL2, PSME4, PPP3CB, SLC30A5, SLC20A1, ABL2, RPP30, DNMT1, TNRC6A, CEP170, EPS15L1, PES1, UPF1, AHSA1, VPS35, SPN, RAPGEF6, CROCC, ZZEF1, SPCS3, MAT2A, CLCN3, GLO1, SLC10A7, RGS12, PHACTR4, MTMR6, TM9SF2, PSMD14, AHCY, NIP7, RAB6A, STT3B, GNAQ, YWHAH, ALMS1, ZDHHC5, CAND1, EFHD2, RPLP1, GMDS, TRIM25, PATL1, OCRL, CNN2, RBBP6, USP14, SNRPB, RSBN1L, SON, TULP4, GSPT2, DENND1C, PSMA2, CAPZA2, LBR, SNRPF, RFX1, TBL3, TAOK3, TM7SF3, WIPF1, SWAP70, NCK2, TAB3, TMED10, RPL11, XIAP, SURF4, DCTN1, CCZ1, TNRC6B, CDK13, MARS1, NOL11, LDAH, HMBOX1, AMOT, PSMD11, EXOSC9, HCLS1, SEC24B, AUP1, ELP4, COLGALT1, ARF4, STAMBPL1, PPP6R2, ALG9, DHX37, TSPAN7, TSC2, MOGS, MSTO1, PLCL2, WDR43, CAPZA1, GOPC, SF3B3, UPF2, PFKL, PEBP1, IRAK1, NAA50, MACF1, TFRC, PSMD2, GOLGA5, SKAP1, TPD52L2, GLG1, IFIT5, ALG1, EPS15, ATP6AP1, SEPTIN6, NOP14, ILF2, STK26, BCL11B, RAB27A, GTF3C5, SEC61A1, LMO7, HTT, CUL4B, FRYL, CDKAL1, RANBP1, PLRG1, MCM6, RESF1, SEC11A, PYCR3, SEC24C, RICTOR, POM121, RASA3, VAMP7, CAMK4, NUP210, RUFY1, CEP350, MPDU1, DDT, CAMLG, RNF213, PIK3R4, PLEKHO2, DOCK7, EPN2, TMED5, SPNS1, SPEN, SNX27, AGL, KCNA3, SEC11C, RALGAPA1, SIPA1L3, BRCC3, ZFYVE16, MAPKAP1, NUDT21, INTS3, COPS5, N4BP1, PLXNA3, KCNA2, CERT1, STT3A, SPATA2, VTA1, VIPAS39, PAG1, CDC37, COPG2, SLC12A7, BZW1, SCD5, MTREX, WDHD1, PARD3, NUP43, LLGL1, ARL6IP4, DCPS, CCT3, ZDHHC18, SART1, RAB1B, YWHAE, RPRD2, CD3G, RER1, ANKFY1, ATL3, RGPD3, UBE2V1, RIPK1, AQR, CHUK, SIGIRR, LIMD2, ESYT1, PRIM1, HTATSF1, DHX30, AHNAK, STIM1, EIF2S2, ETNK1, SCAMP1, FAM135A, ITSN2, SNX1, PLEKHA1, EIF4A2, SH3GL1
Column: media-4.xlsx-Sheet5_Overlap_bw_AP_Bulk-Overlapping_and_distinct_proteins_between_AP_and_Bulk_Proteome

Genes (448): RASAL3, JPT1, ASRGL1, PPP6R1, TWF2, SLC2A1, SF1, SYAP1, STRN, CCT8, CSNK2B, TMED8, KNL1, BCAP31, PSMD2, GGA1, KPNA3, RFC1, PLCG1, EPB41, SNX2, ARHGDIB, REPS1, EIF3J, HGS, PDLIM1, GEN1, RAB11FIP1, SLK, WDR20, AGFG1, TFG, APBB1IP, GOLGA4, SHTN1, TAB3, PSMD6, RPRD2, RALGAPB, CBL, RAB11FIP5, ENSA, CHMP4B, NMT1, SNX1, STAT2, CORO7, TNRC6A, TBC1D15, CAPZA1, OSBPL8, CNN2, NT5C2, FNBP1, VPS8, GRIPAP1, GSPT1, ERCC6L, WIPI2, CAND1, COPA, GNAQ, ARHGAP32, PLIN3, PSMD1, GSPT2, AHCYL1, SCYL1, ETF1, CNOT1, POLR2B, TOM1, PPP6R3, MPP1, FNBP1L, SYNJ2, PPFIBP1, IFI16, ARHGAP1, TTK, ATP2C1, BRCA1, AP3B1, RAPGEF6, ITGB1, FLNA, DLG1, DNAJC13, SUGT1, LZIC, HAUS6, ETNK1, SLC3A2, GORASP2, PUF60, ARCN1, HSPA6, GOPC, MYOM2, RNF121, HCFC1, NAP1L4, SH3KBP1, ARHGAP35, KLC1, NUP50, VPS13C, DBN1, N4BP1, BCR, GRK2, SNW1, STIM1, EEF1D, SCAMP1, ZFYVE9, GAPVD1, SIGIRR, LRRFIP1, NUP42, INF2, LPXN, PLAA, XRN1, MRE11, NSFL1C, USP8, SASH3, SKA3, DDB1, PTPN11, PTPN22, CHMP5, MVB12A, PYCR3, AP4E1, SPTBN1, ACBD3, PSMC2, LASP1, TBC1D22A, CYFIP2, FKBP15, NF2, CEP43, RANBP1, CEP350, TAGLN2, LCK, SNX3, NEO1, CROCC, EPB41L5, BIN2, TSC1, NUMB, FASN, TRAPPC9, MED23, ITGAL, EHBP1, PLEKHA2, NCK2, ANKS1A, STRN3, RUFY1, SEC24B, PALM2AKAP2, CDKAL1, TLN1, SRP54, CEP97, NUDC, NAP1L1, SEC24A, TNRC6B, YTHDF2, SWAP70, ARFGAP1, ARHGAP27, EIF4G1, RABGAP1, MARCKSL1, CTTN, MADD, RANGAP1, ZC3HAV1, TFRC, DOCK10, NUP153, ARF5, LARP1, EIF3G, ATP6V0A1, SLC30A7, ZDHHC5, DENND6A, MSN, UBAP2L, ARFIP2, SRP68, HCLS1, EIF4B, VIM, YKT6, EFHD2, EPS15, OSBPL11, KCNA3, PLEKHA5, SHC1, STAMBP, SEC31A, SUMO2, SLC35E1, SLC7A5, SNAP23, CNOT2, SCRIB, PECAM1, BUB1B, COG1, PICALM, SSH2, TMSB4X, MAP1A, FAM114A2, RPS6KC1, SCAMP3, SH3GL1, C1orf198, INPP5B, RABL3, YEATS2, MON2, SIPA1L1, AP3D1, NCK1, SRPRA, LBR, GGA3, KIF11, SMG7, HSPH1, PIKFYVE, CD99, WDR36, SIRT2, PPP1R15B, BYSL, EMC8, RINT1, AAAS, TM9SF4, TTF2, PDLIM7, CCAR2, VPS37A, LAMTOR1, IFIT5, SCYL2, ARFGAP3, PSMC3, BRCC3, KCNA2, ARHGAP25, CD2, ELP1, PHACTR4, NHERF1, IGBP1, CDCA3, ERGIC2, HSPA8, AKAP13, NBEAL2, AHCTF1, BICD1, SEC23IP, JPT2, GIMAP1-GIMAP5, FMNL1, GCN1, EIF4G2, RCSD1, SNAP29, FYB1, CEP170, GAS7, ATXN2L, LPP, EPS15L1, COPZ1, ANKHD1, TACC1, CDK5RAP3, NFATC2, ARHGAP15, XPNPEP1, RTN4, FLNB, STAM, DDT, MINK1, STMN1, CNOT12, AAK1, EMD, GOLGA3, ZYX, MARK2, EHD1, CLCN7, STAMBPL1, STK4, SLC38A2, UBXN4, SYNRG, MAP4, IFT25, USO1, RAB14, APPL1, PAK4, STX5, PDXDC1, SORT1, ST13, IPO7, RASSF5, EVL, CRYBG1, PTK7, CC2D1A, NUP62, XIAP, DVL2, CLASP2, NCOA7, ERBIN, NUP214, KIF16B, SF3B1, AKAP11, NUP107, LCP1, NUP35, PAK2, OSBP, CD247, CAMSAP1, CHORDC1, RASA2, EIF3H, TRIM25, PSMC5, RABL6, NUDT21, CACYBP, RRM2, VAPA, POLR2M, SEC22B, HELLS, USP6NL, EDC3, CDC37, CPD, DIAPH1, PATL1, XAB2, PRRC1, CDV3, PSD4, EXOC4, HSPA4, RHEB, RPAP3, DGKA, IGF2R, SLC38A1, ARHGAP30, DOCK7, AP3S1, UBAP2, ARFGAP2, CHMP7, PSMC1, SEC24D, SEC24C, BPNT1, ANO6, LNPEP, COPS3, TTC1, SPAG1, GLO1, USP5, EIF3C, MAPRE1, LSS, PFKL, PDLIM5, DOK2, SPART, CD2AP, DOK1, GPATCH1, LYPLA2, BSG, MYH9, TM9SF3, DBNL, ZFYVE16, TBC1D5, PRPF3, RGPD3, CYRIB, YIPF5, ANKLE2, AMPD2, WDR44, ASCC3, NISCH, MAT2A, AP1M1, ITGA4, MGAT2, PDAP1, TMOD3, MYH10, CKAP5, TANK, PLEKHO2, CLINT1, LIMD1, M6PR, ATG3, WASHC2A, CASKIN2, SLC30A6, RNF214, GAK, STXBP5, GBF1, CORO1C, RANBP2, CCT5
Column: media-4.xlsx-Sheet5_Overlap_bw_AP_Bulk-Unnamed_1

Genes (446): SLC35F2, CBX3, RTCB, AGPS, RPL36, MTHFD1, BLMH, RPS16, TOR1A, CAT, HLTF, RASA1, ALDH2, HNRNPR, SPRR1B, HSPA9, UBE2D2, DIDO1, MGST3, TRA2B, MBD3, CKB, SPRR2G, DEK, CASP14, SRSF5, RPL27A, CERS2, PRR4, SRSF3, RALY, UBE2C, MYL12A, CPNE1, RAB5A, DSG1, ERH, FTSJ3, HBA2, U2AF1, RPF2, PSMG2, GSTM1, DLD, RPL31, TUBB6, H1-4, SLC27A4, PRDX2, FGD6, ATP5F1B, SERBP1, TUBB2A, KATNAL1, DDX5, SLC1A2, AZGP1, NIBAN2, STIM2, PAFAH1B2, PPM1F, DLG4, CALR, RPL36AL, GNB2, HSD17B7, INTS2, NAA40, PDIA4, CHTOP, ZCCHC17, S100A16, ZC3H4, SNU13, TUFM, RP9, LCN1, PSMB6, H1-5, C1QBP, LRWD1, RPL13, S100A9, CYB5R3, RPS27L, PAFAH1B1, ATP1A2, VDAC3, HARS1, PIK3C3, PKMYT1, GSDMA, PHB2, GTPBP4, MYLK, PSMA3, BCLAF1, FSCN1, PRKCG, TRA2A, PARN, OSBPL9, PSMA5, POF1B, PRDX5, MTCH2, RPS8, RPS24, NCCRP1, RPLP2, PRKD2, CTSD, HNRNPD, SUB1, TMX4, HSPA5, DDX17, ACO2, HVCN1, RPS6KA5, PHB1, FKBP8, URB2, VDAC1, VDAC2, RPS13, KPNA1, H2AZ2, ALYREF, PDE4D, H2BC13, NEB, DGKZ, QTRT2, LSM14A, ANXA2, GAR1, RPS3A, UTP20, H2AC21, SOD1, HLCS, TOMM40, ACTG1, HNRNPL, B3GALT6, MBD2, BMS1, ACSF3, CLIC1, HNRNPH1, MTRR, ATP1A3, GLUL, ERAP2, RNPS1, SYT1, ENO2, DMBT1, MTA2, MTA1, PRKACB, RPS5, PYGM, ZNF579, H3-3B, RPS26, FCF1, JMY, CREBRF, H3C1, VPS51, SBSN, RPL24, TMEM63A, GBP1, SNRPD3, ME2, EIF5A, FBLL1, TMEM106B, POLD1, CDC37L1, BAZ1B, RABAC1, LYZ, PCM1, CSTA, NEFL, MYO18A, RPL32, SMC4, EFL1, IDE, TMEM263, DSC3, LUC7L3, H3C15, SRSF2, TGM3, RPL29, SFXN1, LORICRIN, IARS2, H2BC21, STXBP1, HNRNPC, EIF3M, PRPS1, HSP90B1, ABCD3, HMGA1, H1-2, H3-7, KHDRBS1, H1-10, SLC25A5, RPS28, TGM1, SFN, RPS12, MCCC1, PITPNA, KPLCE, KNTC1, SERPINB3, RPL22, H1-0, RPS19, LACRT, GLRX, FKBP4, JUP, DSC1, RPL35, TOR1AIP2, FBL, GSTO1, ZDHHC18, SRP14, CST6, PGRMC2, MDH2, GNB1, TUBA4A, RPS4Y2, ITPR3, PDHA1, SELENOF, NKAP, RBM39, NAA30, RPL38, TPPP, UBE2N, RHOT1, DCTN2, YWHAG, RBMX, SAMM50, MTX1, CTSA, C1orf35, PABPC4, VCL, DCD, SPRR2B, GRHPR, DLAT, TRIM28, HNRNPAB, GTPBP1, DDX55, IDH2, CRNN, UBLCP1, RPL10, STOML2, SUGP2, RPL8, HRAS, MYL6, SRRM1, PC, CDSN, FAM186B, A2ML1, PLEC, DDX23, PIP, SNCA, RPL19, RPS25, RPL13A, RPL18, WDR6, SCCPDH, PPIB, AVEN, IDH3A, ACP1, FKBP3, CALML3, CAMK2B, VRK1, RPL7L1, RPS2, SHMT2, SYN1, RPL18A, PRPF38A, SNRPD1, BRIX1, TUBGCP3, DDX27, RAB3IL1, RPL37A, FUS, WDR46, PSMB8, TPI1, CS, ARL8B, TUBA1B, LAS1L, CHD3, EIF3K, ALOXE3, SLC33A1, H1-3, HSPB1, CARM1, CTSC, BANF1, AIP, DUT, UNC13B, CAMK2A, SYNCRIP, FABP5, AKR1B1, STK39, PDHB, PAFAH1B3, SRP9, PSMD7, LCE3D, SLC25A6, ZNF638, DNAJC11, HSPD1, PRPS2, VPS26B, PHGDH, FRG1, S100A14, TUBB4A, FEN1, CRMP1, SPRR2E, TUBA1A, SERPINB12, KRT2, APRT, UTRN, MTX2, RFC2, MCM3, UMPS, CLSTN1, RPL17, RAB3A, GTF2I, RAP1GDS1, SERPINB4, CUL4A, TUBB3, NSA2, NPC2, TMX3, MACROH2A1, FH, RO60, CKMT1A, RRS1, MAK16, RPS4X, PSMB4, PARP14, PDE12, KRT19, ADH7, HMGB2, MT-CO2, FAU, PRAF2, NSUN2, GSTK1, FYN, HMGB1, AGTPBP1, LGALS7, GGCT, RPL23A, LEMD2, TSR1, SPRR3, H4C1, SRSF10, AMFR, DSP, ARG1, UQCRC1, UBE2I, PCCA, SNAP91, GGH, DNM1, PPP3R1, PRKAG1, TUBAL3, ECM1, HAL, DDX10, DNAJA2, U2AF2, GNL3, EWSR1, MCM2, HK1, RPL28, SLC25A3, CENPV, GTF3C3, EIF6, RPS18, EBNA1BP2, ATP2B1, CKAP4, HADHA, ALDH9A1, PSMA7, GOT2, RBM8A, PSMB3, HPRT1
Column: media-4.xlsx-Sheet5_Overlap_bw_AP_Bulk-Unnamed_2

Paper: PMC11760797 (part 1 of 6)
